Paper: PMC8553138
Gene lists read by software from the paper's tables and supplementary files (Rummagene). Names were converted to human gene symbols, whatever the organism studied; row order is not kept.

Column: pone.0259043.s003.xlsx-Figure_2_Data_Set-Unnamed_0
Caption: relevant data are within the manuscript and its Supporting Information files, and specifically in **S2 File**  (XLSX)  Click here for additional data file
Genes (6): SST, INS, UCN3, GCG, PDX1, PPY
